Paper: PMC10991410
Gene lists read by software from the paper's tables and supplementary files (Rummagene). Names were converted to human gene symbols, whatever the organism studied; row order is not kept.

Column: 41467_2024_46300_MOESM1_ESM.pdf-2-Unnamed_0; 41467_2024_46300_MOESM8_ESM.xlsx-Suppl_Fig_3g-HUVEC_qPCR_heatmap_log2FC; 41467_2024_46300_MOESM8_ESM.xlsx-Suppl_Fig_3h-HREC_qPCR_heatmap_log2FC; 41467_2024_46300_MOESM8_ESM.xlsx-Suppl_Fig_3i-HREC_qPCR_heatmap_log2FC
Genes (11): SEMA3G, DACH1, JAG1, GJA4, EFNB2, DLL4, NRP1, GJA5, SOX17, CXCR4, EPHB4

Column: 41467_2024_46300_MOESM1_ESM.pdf-2-Unnamed_4
Genes (10): DACH1, SOX17, DLL4, GJA5, NRP1, JAG1, EFNB2, CXCR4, EPHB4, GJA4

Column: 41467_2024_46300_MOESM1_ESM.pdf-2-Unnamed_12
Genes (11): SLC7A5, SLC3A2, ARHGAP18, ARL15, CTHRC1, ITM2A, SLC38A5, TSC22D1, PDE4B, EPHB4, SOX17

Column: 41467_2024_46300_MOESM1_ESM.pdf-4-MYLK
Genes (5): SOX18, CDKN1C, IRF7, HEY1, MGST1

Column: 41467_2024_46300_MOESM1_ESM.pdf-4-MYO1B
Genes (6): APOE, CLDN5, CXCL12, SPOCK2, GJA4, JAG1

Column: 41467_2024_46300_MOESM8_ESM.xlsx-Fig_4e-Unnamed_1
Genes (8): EPHB4, CXCR4, DLL1, HEY1, SOX17, EFNB2, JAG1, DLL4

Column: 41467_2024_46300_MOESM8_ESM.xlsx-Fig_7g-Heatmap
Genes (9): NR2F2, SOX17, DACH1, CDKN1A, EPHB4, EFNB2, MYC, DLL4, CXCR4
